Paper: PMC10265052
Gene lists read by software from the paper's tables and supplementary files (Rummagene). Names were converted to human gene symbols, whatever the organism studied; row order is not kept.

Column: ADVS-10-2205915-s001.pdf-0-Gene_name
Caption: To explore molecules specifically expressed in peripheral immune cells in HN**S**  Supporting Information  Click here for additional data file
Genes (6): BEST1, HLA-DQA2, IFI44L, MX1, FOSB, LGALS2
